Paper: PMC12479623
Source: Rummagene, which extracts columns of genes from supplementary tables. Genes are given as human symbols even where the study used another organism, and not in the table's order.

Column: 421_2025_5804_MOESM1_ESM.docx-2-Genes
Genes (16): AKT1, CDK4, ESRRA, ESRRG, GABPB1, HSD17B3, KDR, MSTN, PPARA, PPARGC1A, SIRT1, TFAM, TFB2M, TP53, TWNK, VEGFA
